Source: Rummagene, which extracts columns of genes from supplementary tables. Genes are given as human symbols even where the study used another organism, and not in the table's order.

Genes (21): APOE BCL6 CBX4 CCND1 CDK6 CDKN2B EAF1 EAF2 FOS HOXA3 KIF1B KLF5 MED12 MED15 MLLT3 NFKB2 PCNA SKI SMAD2 TAF6 VDAC1
Column: gkac943_supplemental_file.pdf-2-c-MYC
Caption: oligos used for making shRNA constructs, and details of antibodies used are mentioned in **Supplemental Tables S1–S5**  Click here for additional data file

Paper: PMC9638944
